Paper: PMC5849652
Gene lists read by software from the paper's tables and supplementary files (Rummagene). Names were converted to human gene symbols, whatever the organism studied; row order is not kept.

Column: 11154_2017_Article_9430.nxml--Gene
Caption: has expanded rapidly. A number of genetic syndromes are associated with PPGL including VHL, MEN**2**  Germline mutations implicated in the development of phaeochromocytoma/paraganglioma (PPGL)RETVHLNF1SDHASDHBSDHCSDHDSDHAF2MAXTMEM127
Genes (10): MAX, NF1, RET, SDHA, SDHAF2, SDHB, SDHC, SDHD, TMEM127, VHL
